Paper: PMC13687110
Gene lists read by software from the paper's tables and supplementary files (Rummagene). Names were converted to human gene symbols, whatever the organism studied; row order is not kept.

Column: 41419_2026_9083_MOESM1_ESM.pdf-3-Peptide
Genes (5): EXOSC10, EXOSC2, EXOSC6, EXOSC8, EXOSC9
